Paper: PMC8488012
Source: Rummagene, which extracts columns of genes from supplementary tables. Genes are given as human symbols even where the study used another organism, and not in the table's order.

Column: NIHMS1728548-supplement-Supplementary_Tables.xlsx-Table_2_Differential_Changers-Ingenuity_Symbol
Caption: 90 angiogenesis-related genes in small punch biopsies containing lesioned meninges and superficial neocortex (see **Supplementary Table 1**)
Genes (229): A2M, ACKR1, ACOD1, ADAMTS1, ADGRE1, AIF1, ALDH1A2, ALOX5AP, ANXA2, ANXA3, APOD, ARC, ARG1, ARHGDIB, ARL4D, ARPC1B, B2M, BCL2A1, C1QA, C1QB, C1QC, C1orf54, C3, CAPG, CCL2, CCL3L3, CCL4, CCL5, CD14, CD300C, CD44, CD53, CD63, CD68, CD72, CD74, CD9, CEBPB, CEBPD, CFH, CFP, CH25H, CHI3L1, CKS1B, CLEC4D, CLIC1, CNN3, COTL1, CP, CSF1R, CSF3R, CTSC, CTSH, CTSS, CTSV, CTSZ, CX3CR1, CXCL10, CXCL16, CXCL3, CYBA, DAP, DCN, DHRS1, DUSP1, DUSP23, DUSP5, DUSP6, ECM1, ECSCR, EFEMP2, EGR1, EGR2, EGR3, EGR4, EMP3, F11R, FAM110D, FCER1G, FCGR1A, FCGR2A, FCGR2B, FGFRL1, FN1, FOS, FTL, FXYD1, FXYD5, GBP2, GBP4, GFAP, GLIPR2, GNGT2, GPR84, GPSM3, GPX3, GPX8, GRN, GUSB, HCK, HCLS1, HEXB, HLA-A, HLA-DQA1, HLA-DQB1, HLA-DRB5, HLA-E, HMGB2, HMGCR, HMOX1, HP, HSPB6, IER3, IFI30, IFI35, IFIT1B, IFIT3, IFITM2, IFITM3, IFNGR1, IGFBP7, IL1B, ISG15, ITGAM, ITGB2, ITGB5, KLF10, KLK6, LAPTM5, LCN2, LCP1, LGALS1, LGALS3, LGALS3BP, LGALS9B, LGMN, LRG1, LTBR, LY86, LYN, LYZ, MGP, MGST1, MMP3, MPEG1, MS4A6A, MSN, MYD88, NAB2, NCF1, NFE2L2, NFKBIA, NR4A1, NR4A3, NUPR1, OLFML3, PDLIM4, PDPN, PER1, PF4, PGLYRP1, PHYHD1, PLAC8, PLD4, PLEK, PLIN2, PLP2, PNP, PROS1, PSMB8, PTGS2, PTPN6, PTX3, RAB32, RAC2, RNASE4, RNASET2, RRAS, S100A10, S100A4, S100A6, S100A8, S100A9, S1PR3, SAT1, SDC4, SELPLG, SERPINA3, SERPING1, SLAMF9, SLC14A1, SLC38A5, SLPI, SOCS3, SOD3, SPI1, SPP1, SRARP, STAT3, STEAP4, SYNGR2, TAGLN2, TAP2, TAPBP, TCIRG1, TF, TGFBI, TGM1, TGM2, TIMP1, TIPE2, TLR2, TM4SF1, TMEM119, TMEM176A, TMEM176B, TNFRSF1A, TNFRSF1B, TREM2, TREX1, TSPAN4, TSPO, TUBA1C, TYROBP, UBE2L6, UCP2, UNC93B1, VASP, VIM

Column: NIHMS1728548-supplement-Supplementary_Tables.xlsx-Table_2_Candidate_Regulators-Candidate_Regulator
Caption: 90 angiogenesis-related genes in small punch biopsies containing lesioned meninges and superficial neocortex (see **Supplementary Table 1**)
Genes (28): C1QA, C3, CCL2, CCL5, CD14, CD44, CEBPB, CEBPD, CXCL3, DCN, FCGR2A, FN1, IL1B, LGALS1, MYD88, NCF1, NFKBIA, PF4, PTGS2, S100A4, S100A9, SPI1, SPP1, STAT3, TGM2, TLR2, TNFRSF1A, TYROBP

Column: NIHMS1728548-supplement-Supplementary_Tables.xlsx-Table_3_Differential_Changers-Ingenuity_Symbol
Caption: 90 angiogenesis-related genes in small punch biopsies containing lesioned meninges and superficial neocortex (see **Supplementary Table 1**)
Genes (376): A2M, ABI3, ACKR1, ACTN2, ADCYAP1, ADGRE1, ADGRL4, ADORA2A, AIF1, ALDH1A2, ALDH1L1, ALOX5AP, ANXA2, ANXA3, APLN, APOD, ARHGDIB, ARL4D, ARPC1B, ARPP21, ATF5, AVP, AXL, B2M, BAK1, BCL2A1, BIN2, C16orf89, C1QA, C1QB, C1QC, C1R, C1orf54, C3, CAMK4, CAPG, CAV1, CAVIN1, CCL2, CCND1, CD14, CD151, CD300C, CD53, CD68, CD72, CD9, CDH5, CDKN1A, CEBPA, CEBPB, CEBPD, CFB, CFH, CH25H, CHI3L1, CLIC1, CMPK2, CMTM3, COL4A1, CORT, COTL1, CP, CRH, CRYBA4, CRYBB1, CSF1, CSF1R, CTSC, CTSD, CTSH, CTSS, CTSZ, CX3CR1, CXCL10, CYBA, CYP51A1, DAP, DCN, DGKB, DHRS1, DHX58, DLX6, DRD1, DRD2, DTX3L, DUSP23, ECM1, ECSCR, EFEMP2, EGFL7, EGR1, EGR2, EGR4, EHD2, EHD4, EIF2AK2, ELK3, EMP3, ENG, EPSTI1, ESAM, ESYT1, ETNPPL, F11R, FAM110D, FBLN1, FCER1G, FCGR1A, FCGR2A, FGFRL1, FN1, FOS, FTL, FXYD1, FXYD5, GAL, GBP2, GBP4, GBP5, GBP6, GBP7, GFAP, GLIPR2, GNAI2, GNGT2, GOLM1, GPR6, GPR88, GPSM3, GRN, GUSB, H1-2, HBB, HCK, HCLS1, HEXB, HLA-A, HLA-E, HLA-G, HMGB2, HMGCR, HMGCS1, HMOX1, HSPB1, HSPB6, HSPB8, HTR2A, ICAM2, ID3, IDI1, IER3, IFI16, IFI30, IFI35, IFI44, IFIH1, IFIT1B, IFIT2, IFIT3, IFITM2, IFITM3, IGFBP2, IGFBP7, IL10RA, IL18BP, INSIG1, IRF1, IRF7, IRF9, IRGM, ISG15, ISG20, ISLR, ITGA6, ITGAM, ITGB2, ITGB5, KLF10, KLK6, LAPTM5, LAT2, LCAT, LCN2, LGALS1, LGALS3, LGALS3BP, LGALS9B, LGI4, LGMN, LPCAT2, LRG1, LSR, LTBR, LY6E, LY86, LYN, LYZ, MAN2B1, MAN2B2, MGP, MGST1, MITD1, MPEG1, MS4A6A, MSN, MVD, MXRA8, MYD88, NAGLU, NAPRT, NCF1, NCKAP1L, NEXN, NFE2L2, NFKBIA, NMI, NOS3, NPC2, NR4A3, NTS, OAS1, OASL, OGFR, OLFML3, ORAI1, OXT, PARP10, PARP12, PARP3, PARP9, PBXIP1, PCOLCE, PDLIM4, PDPN, PECAM1, PEG10, PENK, PGLYRP1, PHF11, PHYHD1, PIK3AP1, PLAC8, PLD4, PLEK, PLIN2, PLP2, PLXNB2, PML, PNP, POMC, PROS1, PSMB8, PSMB9, PSME1, PTGS2, PTPN6, RAB29, RAC2, RAMP2, RARB, RASIP1, REM2, RGS4, RGS9, RHOC, RHOG, RIGI, RNASE4, RNASET2, RNF213, RNF31, ROBO3, RPS6KA1, RRAS, RSAD2, RTP4, RXRG, S100A4, S100A6, S100A8, S100A9, S1PR3, SAMD9L, SAMHD1, SCAMP2, SCN4B, SDC3, SDC4, SDF2L1, SELPLG, SERPINA3, SERPINB1, SERPINB9, SERPING1, SERPINH1, SHISA5, SLAMF9, SLC10A4, SLC14A1, SLC2A1, SLC35D3, SLC38A5, SLC39A1, SLCO2B1, SLFN5, SOCS3, SOD3, SPI1, SPOCK3, SPP1, SRARP, STARD4, STAT1, STAT2, STAT3, STING1, SYNDIG1L, SYNGR2, SYT6, TAC1, TAGLN2, TAP1, TAP2, TAPBP, TAPBPL, TAX1BP3, TCIRG1, TCN2, TGFBI, TGFBR2, TGM1, TGM2, THBD, TIE1, TIMP1, TIPE2, TLR3, TM4SF1, TMEM119, TMEM158, TMEM176A, TMEM176B, TMEM179B, TMEM86A, TNFRSF12A, TNFRSF1A, TOR3A, TREM2, TREX1, TRH, TRIM21, TRIM25, TRIM5, TRIM6-TRIM34, TSPAN4, TSPO, TUBA1C, TUBB2B, TYROBP, UBA7, UBE2L6, UCP2, UNC93B1, USP18, VASP, VAV1, VCAM1, VEGFA, VIM, VWA1, VWA5A, VWF, XAF1, ZBP1, ZNFX1

Column: NIHMS1728548-supplement-Supplementary_Tables.xlsx-Table_3_Candidate_Regulators-Candidate_Regulator
Caption: 90 angiogenesis-related genes in small punch biopsies containing lesioned meninges and superficial neocortex (see **Supplementary Table 1**)
Genes (30): BAK1, C1QA, CD14, CEBPA, CEBPB, CSF1, EIF2AK2, FN1, IFI16, IFIH1, IRF1, IRF7, MYD88, NCF1, NFKBIA, PML, RIGI, S100A4, S100A9, SELPLG, SPI1, SPP1, STAT1, STAT2, STING1, TGFBR2, TGM2, TLR3, TNFRSF1A, ZBP1

Column: NIHMS1728548-supplement-Supplementary_Tables.xlsx-Table_4_Differential_Changers-Ingenuity_Symbol
Caption: 90 angiogenesis-related genes in small punch biopsies containing lesioned meninges and superficial neocortex (see **Supplementary Table 1**)
Genes (161): ACOD1, APOD, ARC, ARG1, AVP, AXL, B2M, C1QC, C3, CAPG, CCL3L3, CCL4, CD14, CD44, CD74, CDH5, CFB, CHI3L1, CLEC4D, CMPK2, COL4A1, CORT, CP, CRH, CRYBA4, CRYBB1, CSF1, CXCL10, CXCL3, DHX58, DLK1, DLX6, DTX3L, ECM1, EGR1, EGR4, EIF2AK2, EPSTI1, FCGR1A, GAL, GBP2, GBP4, GBP5, GBP6, GBP7, GPR17, GPR84, GRN, HBB, HLA-A, HLA-DQA1, HLA-DQB1, HLA-DRB5, HLA-E, HLA-G, HP, HSPB1, ICAM2, IFI16, IFI35, IFI44, IFIH1, IFIT1B, IFIT2, IFIT3, IFITM3, IL18BP, IL1B, IRF1, IRF7, IRF9, IRGM, ISG15, ISG20, LCN2, LGALS3BP, LGALS9B, LSR, LY6E, LYZ, MAN2B2, MITD1, MMP3, MPEG1, NEXN, NMI, NR4A1, NTS, OAS1, OASL, OGFR, OXT, PARP10, PARP12, PARP3, PARP9, PCDH17, PEG10, PER1, PF4, PGLYRP1, PHF11, PLAC8, PLD4, PMCH, PML, POMC, PSMB8, PSMB9, PSME1, PTX3, PYGM, RAB32, RGS9, RIGI, RNF213, ROBO3, RSAD2, RTN4RL2, RTP4, S100A4, S100A8, S100A9, SAMD9L, SAMHD1, SDC3, SHISA5, SLCO2B1, SLFN5, SLPI, SOCS3, STAT1, STAT2, STEAP4, TAC1, TAGLN, TAP1, TAP2, TAPBP, TAPBPL, TGFBI, TIMP1, TINAGL1, TLR2, TMEM119, TOR3A, TRAFD1, TREX1, TRH, TRIM21, TRIM25, TRIM5, TRIM6-TRIM34, TSPO, UBA7, UBE2L6, USP18, XAF1, ZBP1, ZFPM1, ZNFX1

Column: NIHMS1728548-supplement-Supplementary_Tables.xlsx-Table_4_Candidate_Regulators-Candidate_Regulator
Caption: 90 angiogenesis-related genes in small punch biopsies containing lesioned meninges and superficial neocortex (see **Supplementary Table 1**)
Genes (11): EIF2AK2, IFIH1, IRF1, IRF7, IRF9, PML, RIGI, S100A4, STAT1, STAT2, TLR2
